Paper: PMC11061336
Gene lists read by software from the paper's tables and supplementary files (Rummagene). Names were converted to human gene symbols, whatever the organism studied; row order is not kept.

Column: mmc1.pdf-3-Gene_Symbol; mmc6.pdf-18-Gene_Symbol
Genes (12): ACTA2, ADGRE1, ALB, CLEC4G, COL5A2, GAPDH, GPR176, HPRT1, KRT19, LOXL2, PDGFRB, YWHAZ
